Paper: PMC4873572
Gene lists read by software from the paper's tables and supplementary files (Rummagene). Names were converted to human gene symbols, whatever the organism studied; row order is not kept.

Column: GJHS-8-109.nxml--Clusters
Caption: Clustering and similarity of CNS isolates and Number of strains in each clusterToohid.HC1C2C3C4C5C6C7C8C9C10C11C12C13C14
Genes (9): C9 C6 C2 C5 C7 C12orf57 C3 SUPT20H C4A
